Paper: PMC5595696
Source: Rummagene, which extracts columns of genes from supplementary tables. Genes are given as human symbols even where the study used another organism, and not in the table's order.

Column: ACEL-16-1094-s001.docx-0-Gene_name
Caption: cell growth and decreased number of cells in the S‐phase upon p53 expression (Fig. **S1**)  Fig. S1 Effect of p53 expression on cell proliferation and S phase cells. Fig. S2 Effect of infection with the control adenovirus (ΔE1). Fig. S3 Akt activation is required for p53‐induced senescence in H1299 cells. Fig. S4 Effect of Akt inhibition on p53‐induced cellular senescence. Fig. S5 Effect of Akt inhibition on cell proliferation upon p53 expression. Fig. S6 NOX4 is responsible for the Akt‐induced increase in ROS levels. Fig. S7 Confirmation of Raptor and Rictor knockdown. Table S1 Gene‐specific primer sequences used for RT‐PCR. Appendix S1 Experimental procedures  Click here for additional data file
Genes (8): NOX4, NOX3, NOX1, CYBB, IL6, DUOX2, DUOX1, CXCL8
